Gene lists read by software from the paper's tables and supplementary files (Rummagene). Names were converted to human gene symbols, whatever the organism studied; row order is not kept.

Genes (33): PRKDC SMARCB1 HMOX1 POLR2D USP10 TRIM25 LIG4 PSMD5 RFC5 MORF4L1 POLR2H XRCC1 XRCC4 CHD1L POLR2A BAX CDKN1B SSRP1 MEN1 CETN2 STUB1 MPG SMC5 YY1 PARP9 H2AC25 UBA52 TRRAP DTX3L PSMD11 HTRA2 ASCC2 USP3
Column: 41420_2023_1470_MOESM11_ESM.xlsx-Figure_1m-Gene_name
Caption: Fig. 1d–f. In turn some genes e.g. RPAB3, RPB1, RPB4, SNF5, RFC5, TRRAP, PARP9, H**2**  Supplementary dataset 2

Genes (33): MORF4L1 HMOX1 LIG4 STUB1 POLR2D PARP9 POLR2H SSRP1 PSMD5 ASCC2 RFC5 BAX UBA52 CHD1L SMC5 CDKN1B USP3 XRCC1 USP10 DTX3L PSMD11 XRCC4 HTRA2 TRRAP MEN1 YY1 TRIM25 POLR2A CETN2 RFC1 H2AC25 MPG PRKDC
Column: 41420_2023_1470_MOESM11_ESM.xlsx-Figure_1m-ENSG
Caption: Fig. 1d–f. In turn some genes e.g. RPAB3, RPB1, RPB4, SNF5, RFC5, TRRAP, PARP9, H**2**  Supplementary dataset 2

Genes (36): CISD2 TBC1D5 MAP1S MARK2 SQSTM1 VPS51 FBXO7 CTSD FUNDC2 BECN1 TFEB GABARAP LAMP1 ANXA7 RAB1B RAB24 PIK3R4 WIPI2 PIK3C3 ATG12 PIK3CB ARSB PARK7 RGS19 ATG4B ATG3 FIS1 S100A8 PRKAA1 SIRT2 RAB33B FOXO1 IFI16 OPTN TRAPPC8 MFN2
Column: 41420_2023_1470_MOESM13_ESM.xlsx-Figure_4a-Gene_name
Caption: upon genomic instability. We showed accumulation of autophagy-specific proteome in leukocytes of DSD-individuals (Fig. **4**)  Supplementary dataset 4

Genes (50): WDFY3 USP10 TBC1D5 SQSTM1 RAB1B FBXO7 MFN2 CISD2 FOXO1 UBQLN1 MAP1S OPTN MARK2 TFEB PIK3C3 S100A9 PTPN22 IFI16 ATG5 HDAC6 PARK7 PIK3CB ATG7 ATG3 RGS19 SIRT2 FUNDC2 BECN1 WIPI1 TRAPPC8 ARSB WIPI2 PRKAA1 PIK3R4 GABARAP LAMP1 ANXA7 FIS1 TOLLIP GABARAPL2 RAB24 ARSA VPS51 RAB33B S100A8 ATG4B RAB1A ATG12 LRRK2 CTSD
Column: 41420_2023_1470_MOESM13_ESM.xlsx-Figure_4a-ENSG
Caption: upon genomic instability. We showed accumulation of autophagy-specific proteome in leukocytes of DSD-individuals (Fig. **4**)  Supplementary dataset 4

Genes (28): APOL1 UBE2D1 C4BPA APOA4 FOXO1 RNASE3 MAPK1 MX1 ITCH RPS6KA2 CD247 HLA-DQB1 C1R OAS3 C1QC CD3G LBP C1QA DDX41 C9 CDKN1B DHX36 CFB PSMD5 PRKDC CLEC4D RIPK3 DEFA3
Column: 41420_2023_1470_MOESM12_ESM.xlsx-Figure_3a-Gene_name
Caption: wide range of proteins involved in immune response is deregulated in DSD individuals (Fig. **3**)  Supplementary dataset 3

Genes (32): DDX41 UBE2D1 CLEC4D APOA4 BRK1 PSMD5 RPS6KA2 C1QA FOXO1 BMX OAS3 RIPK3 ITCH MX1 MAPK1 RNASE3 C1R CREBBP C9 CD247 PRKDC CD3G APOL1 C1S C1QC DEFA3 C4BPA LBP CDKN1B DHX36 OTULIN LYST
Column: 41420_2023_1470_MOESM12_ESM.xlsx-Figure_3a-ENSG
Caption: wide range of proteins involved in immune response is deregulated in DSD individuals (Fig. **3**)  Supplementary dataset 3

Paper: PMC10202957
